Paper: PMC408466
Gene lists read by software from the paper's tables and supplementary files (Rummagene). Names were converted to human gene symbols, whatever the organism studied; row order is not kept.

Column: 1471-2105-5-24.nxml--Species
Caption: List of DNA-binding states in the OROlac engineered promoter exampleD0D1D2D3D4D5D6D7D8
Genes (5): DIO2, MAB21L3, DIO3, ACKR2, UBA7
